Paper: PMC12602245
Source: Rummagene, which extracts columns of genes from supplementary tables. Genes are given as human symbols even where the study used another organism, and not in the table's order.

Column: DataSheet1.csv--gene_ferroptosis
Genes (1070): YWHAG, HNRNPL, ALKBH5, PHB1, ADORA2A, VAPB, FADS2, BAP1, GPX2, SHC1, PAQR3, GPX7, IL6, ACSL1, KLHDC2, MAPK8, GPM6A, KCTD10, TNFSF11, TTBK2, SF3B1, MYEOV, PCDHB14, KMT2D, NAT10, SNRPF, PSEN1, GCH1, RUNX3, DHODH, CYP24A1, PLTP, KPNA2, TAX1BP1, MUC20, PKM, GATA3, ACTB, CDK1, GOLGA4, SLC25A31, CREB1, UFL1, EIF4A1, EFTUD2, RPL34, METTL14, AHCY, YAP1, CAV1, GCLM, SLAMF8, CHEK2, PRKAA1, HK2, KAT2A, SLC25A10, AKR1C3, TPD52L2, HIF1A, TRIM6, MFGE8, NAP1L5, RBX1, LPCAT2, PPARGC1A, PRMT1, USP14, WBP11, CXCR4, CD276, ALDH1L1, KDM4A, DNAJB6, PCSK6, SNRPB, CALCOCO2, KRT6B, RPS6KB2, PCDH7, TEX264, FGF21, BACH1, TNFRSF19, MAP3K5, SPARC, KRT5, GFRA1, PARK7, DNAJC12, BCL2, MCU, SSBP1, PTEN, S100A4, SPC25, H1-5, NEDD4L, SCUBE3, HELLS, ZDHHC16, HLF, ECH1, TPM4, CDK12, ZSCAN25, ABCB6, RBMX, FMR1, FASTKD4, SOCS1, NSUN2, FOXI2, TUG1, FOXK1, KRAS, RPS3A, CST1, EIF5, ATM, CD82, SGK2, EZH2, ANXA1, NKAP, DDR2, SPTLC1, FARSB, PRNP, SLC38A1, SNRPD1, CTSE, SERF2, RSL1D1, COPG2, SIGLEC9, ABCC5, ID3, UCHL1, HDAC10, RB1CC1, ITGB5, IGFBP7, FOXC1, IGF2BP3, LAMTOR5, MAT2A, MYH10, ATP6V1E1, STYK1, SLC22A17, PTBP1, SRSF2, INSR, MARCHF6, MAP4, PDE3B, LTF, COX5B, KRT18, DPP4, CCDC124, PINK1, ACSL5, MCOLN1, KEAP1, TMEM164, LGMN, ACVR1B, PSMD8, ACOT7, VDAC3, EMP1, MMD, YTHDC2, WDR76, GDPD5, PITX2, MAPT, EPAS1, LDHB, GOT1, HSP90AA1, FUNDC1, MDM2, PEBP1, SLC3A2, RPL24, COPZ1, MPO, ALOX5, TRIM21, EEF2, CTSZ, HNRNPC, DNAJC9, TRIM3, RACK1, TRIM46, CUL9, ASXL2, RPS7, H1-4, SNRPA1, KBTBD3, FAM120A, NFE2L1, HSP90B1, TAGLN, SNRPC, KRT19, SELENOP, PDIA6, PM20D1, PLA2G4A, NGLY1, MELTF, BNC1, SENP1, HSPA8, PIR, G0S2, USP7, JUN, CHMP6, SUMO1, SOX15, DPP9, CARS1, TPM3, GSDMD, CISD3, MYC, LPIN1, PCBP2, EIF4H, POU6F1, HJURP, NFS1, C19orf12, STUB1, HILPDA, ASAH2, DUOX1, RPL10, GRN, ERVW-1, USF2, C8orf76, ACTR2, H1-2, CDH4, DLST, TRPV1, CTNND1, KLF6, USP10, ABCF3, XRCC6, RPL8, RPS6, BGN, CCT8, ARHGAP6, TLR4, CDKN1A, RPL7, ZNF8, DLD, DUSP4, C1QTNF6, MYH16, ANO6, BEX1, MSRB3, CMKLR1, RPLP0, NEDD4, BCAR3, FABP4, TGFBR1, MUC16, CHAC1, DHX9, SREBF1, RPL5, SLC11A2, ARCN1, STC1, TBC1D5, FH, IL1B, TBK1, DUT, TIMP2, SCARA5, ALB, UTP11, PTGS2, ACSL4, COPE, RPS10, APOE, ICAM1, SLC2A12, AIFM2, TBCA, UBE2J2, TAF15, ANP32A, YTHDC1, FBLN1, RBBP4, PFDN6, CASP2, TRIM33, REST, FXYD6, ENO1, RPL13A, H1-3, PCDH20, NLRP2, AKR1C2, CYBB, EIF2AK3, TIMP1, ACTR1B, ELOB, ATF4, SEMA5A, LPIN3, ULK1, CYB5R1, LGALS1, HNRNPM, MYO9B, TRIM7, SF3B2, CEACAM5, MAGED2, PCBP1, LDHA, CEP290, SOCS2, SPRR1A, PRMT5, KPRP, SAT2, PPP2CA, SLC7A11, RNF182, IARS1, PDIA4, CRIM1, ISCA2, KDM3B, FHOD1, RPS23, TCEA1, RIPK3, TECR, EGLN1, IGF2BP2, HUWE1, DNAJA2, ME1, OTUD5, COMMD10, TRIM11, GOLPH3, SLC25A13, H2AX, ALDH3A2, LPIN2, NUPR1, ATL1, JAM3, KLF11, SELENBP1, GPX1, PEDS1, COQ2, EFEMP1, ANO1, MBTPS1, MYB, FKBP3, PFN2, HNRNPA3, EP300, CRY2, USP44, TXNL1, IKBKG, CP, HMGCR, DECR1, FTMT, SHARPIN, KRT1, NOL10, CBS, LPCAT1, MMP2, LONP1, TNPO1, FOXN4, HRNR, ZRANB1, TXN, USP11, PCMT1, MUC1, MAPK1, MT1G, ATF2, RAB14, PRMT9, FGFR1, TYMS, SCGB1D2, RPA3, TUBA1B, ERH, FUS, IGF2BP1, QSOX1, FAT1, CHMP5, ABCB10, CYLD, HAMP, HSDL2, CCT5, HDDC3, AKAP1, COPG1, EHMT2, FBXO31, HSPA5, ATP5F1A, CBX5, CD36, TMED10, H1-10, ALOX15B, ALDH1A1, MAP1LC3A, YTHDF3, ATIC, NACA, SEC24B, MYL6B, TXNRD1, TF, RPS3, PRMT7, HACE1, PDP2, METTL3, CPLX2, CIAO1, SLC39A8, PRC1, HADHB, UBE2N, TRIM28, SAT1, ITGA6, GSTM3, SNRPA, SLC35F2, PHKG2, MDH2, SRSF8, UCHL5, COX4I1, FTL, PGRMC1, CASK, TGFB1, USP3, MYOF, UBE2O, KLF2, SIRT3, FABP1, SPCS2, ATG16L1, PDIA3, ANP32B, H2AC1, CERS6, ITGB8, MERTK, GABARAPL1, EEF1A1, MEX3A, ISYNA1, APOC1, ADIPOR1, ERCC6, DUSP26, STEAP3, KRT17, OTUB1, TRIM47, PLIN2, ZNF350, GSS, COL5A1, OTUD1, RBBP7, KSR2, H2BC12, DCAF8, CCT6A, COPA, ERN1, CDCA7, CTH, CDK14, ELOC, PFKFB3, RCN2, ACSL6, PRPF8, CAPG, CYGB, NNT, UBE2L3, RPSA, RB1, MGST1, RUFY3, ALOX12, WWTR1, SQSTM1, NOX1, FGFR4, DPEP1, NAP1L4, BRD4, CRY1, MIF, RAB13, GPX4, CNBP, PYCR1, CNTNAP4, CDH2, TFR2, AHCYL1, SMARCB1, TRIM69, P4HA1, POLE2, LILRB1, AURKA, PCNA, PML, PRDX2, ANXA4, SLC39A7, CASP8, SC5D, SLC47A1, CIRBP, RETREG1, YY1, FFAR2, CTNNB1, CISD1, NOLC1, SOD2, CTSB, MITD1, GSTZ1, FXN, BNIP3, ACO1, PLXNA4, BCAP31, GSK3B, FHL2, AIFM1, NSUN5, YBX1, UCHL3, HTR2B, ALDH1A3, GJA1, SLC39A14, TMED8, GNAS, PGK1, ETV4, SKP2, GADD45A, SLC12A5, LAMP2, LIFR, H2AC21, HPCAL1, FDX1, GNB1, TRPM7, SPAST, NR1H4, UBE2D2, NCOA4, APOL3, FASN, IRF8, CDC25A, CENPF, IREB2, TIGAR, CLTB, RUVBL1, YWHAE, YWHAB, CSTA, FKBP8, NGB, VIRMA, IFNG, SLC6A14, ANXA5, CFTR, KRT2, ERBB2, HIPK3, FBXO45, SHH, RPL11, PRKAA2, UHRF1, MCM5, KHDRBS1, CIAO2A, ARG2, HMGB3, ASCL4, TUBB4A, RPL7A, PPIF, SLIRP, PIM1, ATP5F1B, ATF3, ALYREF, TXNIP, IDH2, NDUFS7, TTC7B, CAD, HP, TRIM26, HADHA, YWHAZ, LACTB, UBE2D3, TALDO1, ETFA, ARMC5, PLAG1, OGDH, FDFT1, NFKB1, RBMS1, EPHA2, NLRP3, LTBR, VDAC2, ADCY10, HMOX1, SPP1, PANX1, MALT1, CFL1, ITIH3, NDFIP1, PDSS2, DPYSL2, FPR2, NFKBIA, HTR1D, GPI, FOXO1, APP, MDH1, FOXI3, TES, GLS2, SNU13, TRPV4, RNF31, ATG5, VCP, TFAP2A, PRKCSH, SLC31A1, PRRX2, HMGCL, HSPG2, LGALS3, SH3BGRL3, DECR2, TOMM20, LCN2, NET1, RPL30, FADS1, SLC1A5, SPTBN2, ALOX15, CKB, SPI1, HNRNPA2B1, PDCD1, SNAI2, POU2F2, DNMT3B, RPLP2, UBA1, MEN1, MEF2C, AMBRA1, STOM, STAT3, CD59, ZBP1, FGF4, ACTC1, CASP6, MAD2L2, PNO1, GSTP1, LASP1, SLC27A4, CUL4B, BNIP3L, COXFA4, PPARA, BAMBI, CSRP2, SNCA, PARL, NAP1L1, HMGB1, NF2, KRT16, KLF15, USP35, G6PD, SESN2, METTL17, TFRC, CUL4A, FCN3, NINJ1, GRK4, PCSK9, CISD2, ALDH1L2, SYVN1, ASXL1, FANCD2, CD274, ALDH7A1, ALOX12B, RIPK1, UBC, SQOR, KBTBD7, FOXK2, BMAL1, PYM1, CEBPA, MPHOSPH10, UBE2C, APEX1, ZC3H13, RBM15, PDCD10, DNAJC7, STK11, H4C1, RPL38, KRT14, LMNB1, PROX1, POLR2E, MYH9, DDHD2, RPL26, NADK, RUVBL2, OTUD6A, TYRO3, C1QBP, UBE2G2, TP53, KDM5C, RPS15, GGT1, TUBA1A, METTL16, BECN1, NOTCH2, ALDOA, HMGN1, WDR5, COX7A1, RUFY1, GUCY1A1, HDLBP, TNFSF9, NTRK1, BRAF, RPL15, RPS27A, PDK4, SETD7, MRPL19, POLQ, HAT1, KRT10, KDM1A, NOX4, BSG, PLXNB2, COPB1, WTAP, MBOAT7, EHHADH, YTHDF1, RPS2, MYCN, PHGDH, GCLC, PTGER3, EIF3H, CDKN2A, PLAUR, KRT9, TET2, YME1L1, IDO1, DNAJA1, KIAA1614, YTHDF2, GNB3, FTH1, FSCN1, CHMP1A, ALAS2, AKT1, MAP1LC3B, RBM10, ITCH, DNM1L, SNRPD2, MAL2, ABCC1, CX3CL1, BTN3A1, RPA2, HCRT, ELAVL1, ACTBL2, PCBP3, LTBP2, STING1, SLC40A1, ANKRD1, TNF, MAP1LC3C, PROK2, LCP2, USP31, AKR1C1, SLC27A5, RELA, NFE2L2, GABPB1, HIVEP3, HMGCS1, SIRT6, UBE2K, PRMT3, G3BP1, FOXA2, SRXN1, SMC3, NLRP7, RNF113A, ACADSB, PKN2, CCNB1, STOML2, MTCH1, SELENOK, PROM2, ACSL3, SPINK2, LANCL2, TGFB2, PDGFRB, SLC11A1, ARPC1A, CST4, RHOT1, KRT6A, ABRAXAS2, POLR2B, DKK1, NPEPPS, LRP8, HNRNPA1, TPM1, HECTD3, SND1, H1-1, TNFAIP3, SOX2, PGAM5, PSAP, ADAM15, IBA57, GCN1, FZD7, SP1, ANXA3, CPEB4, SPHK1, ATF6, SOD1, POR, ADSS2, MTOR, ESR1, ANKHD1, IRF1, BCAT2, SETDB1, MAP4K4, ID1, CPS1, BANF1, CA9, IL2, GPX3, IL4I1, LPCAT3, STEAP1, SLC38A5, VAMP8, FKBP2, EGFR, RPL36A, DLX2, STC2, ALG3, CCT3, HECW1, UBR2, MAFG, KAT5, ATG7, SERPINF1, PGAM1, PRDX1, ZFP36, VDAC1, HSPB1, TFCP2L1, DDB1, VAPA, FLT3, KPNB1, OGT, AR, ADAR, TRIB3, SIRT1, HNF4A, TRIM54, CCL5, LTBP4, AMER1, RPS12, CELF2, HCFC2, SMARCA4, CDC42, ZDHHC8, RTL1, FOXP1, DNMT1, CCT4, BIRC5, DHCR7, MEMO1, MAPK3, HSPA9, TBX5, NPM1, CPT1A, DDIT4, CD44, XBP1, SQLE, TRIM59, PIAS1, MYL12A, SIAH2, ZEB1, CDO1, GALNT14, SMG9, IDH1, HCFC1, PSME1, FXR1, MDM4, GPD2, LRPPRC, SERPINB12, KLB, COPB2, YY2, PRKCB, TRIM36, ABCA4, MIOX, NAMPT, EWSR1, LRFN5, PSMA1, AGPS, VIM, SNAP29, ENO2, RBCK1, PLA2G6, FBXW7, PRDX6, NQO1, RPS13, ANXA2, SCD, DCD, CBX3, HCAR1, XRCC5, CHPF, DAZAP1, RPS4X, AIM2, FOSL2, TRPM4, C1QL3, AVP, HNRNPD, SFXN3, TUBA4B, DIAPH3
